Gene lists read by software from the paper's tables and supplementary files (Rummagene). Names were converted to human gene symbols, whatever the organism studied; row order is not kept.

Genes (465): CDCA3, DIO2, SOX10, F13A1, FGG, CLEC19A, MAP1A, CXCR5, ACE, CRHBP, APOA1, MOXD1, NRSN1, CNTN2, ECT2, F10, CCN4, IGFALS, NPR3, SERPINB2, FMOD, DPEP2, ACSL1, NPR2, DNAH7, ITGBL1, FNDC4, GRIK1, NCAPG, CD9, LOXL4, DGUOK, UNC119, SLC7A10, CDH19, EHD2, NT5DC4, E2F2, ENDOU, TOP2A, CCL20, PAPPA, CRTAC1, NANOS3, KIF1A, ADAMTS8, SOX6, XDH, IL11RA, S1PR4, KNDC1, XIRP1, SPIC, CKAP2, RP1, CCNE2, VWA5A, ARPP21, COL7A1, DUSP15, SPP1, HTR1B, FBLN7, DDHD1, LRRC3B, TPD52L1, PHTF2, GPR18, DLGAP2, NDNF, EOMES, CENPL, ATP8A1, UBE2C, EXTL3, MDGA1, SPON2, GDF7, KIF2C, SOD3, RASSF7, NUF2, MYBL1, TGM4, STARD13, NEK2, TAF4B, SH3GL3, CENPF, MYLK3, INSIG1, PRKAR2B, FUT4, PTPRU, FAM180A, CNN1, KIF15, IGSF21, GPR171, SMCO3, ALB, C1QTNF12, MPZ, LEF1, GTSE1, PKP2, DNAH12, CXCL13, MMD2, CDKN2B, TPPP, PLIN5, ABCA9, EDARADD, PAPPA2, PEX11A, KCNA3, PLCXD3, DBNDD2, COL13A1, RANBP3L, FREM2, SERPINC1, COL23A1, EGR4, PACSIN1, PTN, ARHGEF33, CYP2W1, TOX, FER1L6, RRM2, SLC1A7, GABRP, DAW1, IL21R, SLITRK4, AKR1D1, XCR1, EMB, CDC42BPA, ALDOB, SLC6A8, ACTC1, TMEM63C, SPIRE2, B3GNT5, NFATC1, AURKA, CRB2, DPYS, OR5AS1, CA13, CENPK, LZTS1, C14orf180, HES1, SUSD1, MEGF11, ADRB3, PGR, EPHX4, PLEKHD1, SCUBE1, SBK1, KEL, DIRAS2, CCR7, FOXD3, NSG2, FOS, TNFRSF13B, SPTB, DPP6, PRIMA1, SYNPR, LPGAT1, KCNG2, RAB39A, TNFSF4, ABLIM3, PNPLA3, EFCAB11, HPGDS, ASTN2, CPN2, SHQ1, XK, TNFRSF13C, NDEL1, HECW1, HELT, CCNB3, IL20RA, APLNR, ACKR4, LHCGR, TNFRSF6B, STXBP4, ACSBG1, POU2AF1, ANK1, ADAMTSL3, OSCP1, PDIA2, DUSP18, NTSR1, SOST, AQP5, FKBP5, CCBE1, ABHD12B, AFF3, FOXN4, DHH, GFRA2, KRT17, ACTG2, CHAC1, UNC13B, ROBO3, OASL, NECAB1, PACRG, TTC8, GPAT3, CD79B, RGMA, HPGD, NKX3-2, PODXL2, IGSF11, TMEM117, ART4, TASL, PLEKHN1, ADM2, KRT14, BRCA1, NOX3, SERPINB5, KLHL23, GLDN, TMEM37, TPX2, GGCT, DIAPH3, TACR1, TK1, GRIK3, ARHGEF17, CHADL, NKX2-3, COL8A1, CHRDL2, STAC, NTNG2, BUB1, C4A, CSRP2, LRGUK, KCNC2, IFFO2, SEMA6D, PLK2, DMGDH, TMIGD1, VWA1, DGAT2, CAMK1G, MXD3, LGALS1, GAP43, PLD4, CENPE, PBK, PRSS12, SCEL, PCDH1, PTTG1, GFRA3, MDK, TMEM119, IGFBP2, MINAR1, EGR3, BAIAP2L2, GPC3, CENPW, CFAP54, NTN1, NUAK2, PAX5, BHMT, TMC3, CDCP1, PTPRZ1, SLC15A2, CCDC78, RASAL1, PVALB, AMER3, CD1C, VNN1, TLCD2, ACOX2, IRX6, PCK1, GPC4, PLPPR5, DSCC1, STMN1, GRIK4, GSDMA, CCR6, CEBPA, THBS2, ABCG4, FADS2, SYT15, TTR, MKI67, SNTA1, FAM237A, KIF23, MTHFD2, TM4SF19, GP5, CENPI, TSPAN18, C7, CNTFR, KRT15, PRG4, POR, RIPPLY3, IRF4, TCF15, CIT, HS3ST3B1, PSAT1, ZNF831, UBAP2, GALNT13, DLL4, NUSAP1, REM1, FOXI1, CDC20, P2RX2, LCA5L, SREBF1, SCN1A, BTLA, NDP, SLC23A1, BUB1B, IL12B, MDFI, ADGRB1, SLIT1, EDIL3, KIF20A, LGR5, GJB5, LYRM9, LPL, PPP1R3E, ISM1, GREM1, EGR1, ANPEP, CHSY1, GREM2, PDSS1, LCAT, SLC1A6, NGEF, INPPL1, PON2, PLIN4, ASIC1, MYOM2, CAMK2N1, GPR35, NALCN, MCL1, BIRC5, HSD17B7, CADPS, MYOC, TCF7, FANCA, PTS, FAM89A, ETNPPL, LTK, STEAP2, AQP4, KNL1, RFX2, ABHD3, SMPD3, NCOA3, SPEG, FRAS1, ZBTB32, LYZ, ALDH3A2, PRELP, FMO3, SMOC1, NXPH2, RAPGEFL1, PKD2L2, SLC4A8, PRSS57, FGFR3, KNTC1, ZNF385C, NECAB3, ADD2, CFAP251, RHAG, TLCD3A, ACTA1, STC2, VSTM2B, LPIN1, MSMP, PPP2R2C, SLC22A4, COL2A1, LRTM2, GPR132, ARSL, F11, CYP17A1, SGO1, GDPD2, PNPLA2, TAAR1, ANLN, NETO2, PLK1, SLC47A1, IFNG, RACGAP1, LCT, CHRDL1, CABLES2, HMMR, PPL, ACAN, SKA3, NMRK2, SMC2, FGF1, HYCC2, CYP26B1, CHST11, PGAP4, MELK, ADAMTSL2, NOG
Column: 41598_2025_3439_MOESM1_ESM.xlsx-data3_fc2___raw_p-Gene_Symbol

Genes (396): CAMK2N1, NECAB1, CDCA3, F11, SLC4A8, CKAP2, SMPD3, DGAT2, PAX5, ART4, TLCD2, GTSE1, BUB1B, LPIN1, ACSL1, TTR, CCR7, ABLIM3, NSG2, C4A, TCF7, SPON2, REM1, DUSP15, GP5, MSMP, EFCAB11, ALB, HTR1B, CCN4, ASIC1, CNTFR, ETNPPL, TMEM63C, OASL, MDGA1, KEL, KIF23, KRT17, TPPP, CD79B, APOA1, CDC20, RACGAP1, TMC3, SNTA1, ACSBG1, PLIN4, FRAS1, ARHGEF33, RGMA, ZNF385C, SGO1, PDSS1, BAIAP2L2, ABCA9, IGFBP2, MYBL1, PCK1, F10, TPD52L1, CRB2, SYT15, NRSN1, MYOM2, XK, LPL, COL2A1, GRIK1, CPN2, PLPPR5, CENPE, PLCXD3, ABCG4, FMOD, APLNR, NTNG2, ENDOU, CAMK1G, STMN1, MELK, PON2, FGFR3, EMB, TPX2, GPR35, PGR, KRT15, TK1, XIRP1, KIF15, TM4SF19, GLDN, SLITRK4, ARHGEF17, SLC7A10, LGR5, S1PR4, ACKR4, IL21R, PRIMA1, AFF3, SREBF1, CIT, SLC22A4, SHQ1, CHSY1, MMD2, PAPPA2, FMO3, PBK, OSCP1, GGCT, DIRAS2, COL13A1, SCUBE1, PRELP, SLC1A7, RAPGEFL1, NCAPG, PRKAR2B, CHADL, NGEF, CNN1, INSIG1, PTS, IL11RA, DPYS, ACAN, NPR2, KIF1A, RANBP3L, BRCA1, VNN1, CXCR5, TAF4B, ANPEP, CADPS, UBE2C, LYZ, GRIK4, EXTL3, PTTG1, GPR18, ABHD3, DPEP2, TOX, FOXI1, EDIL3, PCDH1, SMOC1, THBS2, SMC2, GDF7, GDPD2, NOX3, GRIK3, SOST, PACRG, CYP26B1, C1QTNF12, ARPP21, ADAMTS8, MINAR1, UNC119, TGM4, IL12B, NECAB3, RHAG, PSAT1, KNDC1, PRSS57, ACE, PKD2L2, GPC4, MOXD1, IFNG, KLHL23, MKI67, MAP1A, FOXN4, SYNPR, CHRDL1, ALDOB, CYP17A1, SOD3, CDH19, SLC15A2, ACTC1, CABLES2, F13A1, XCR1, KNL1, IGSF11, DAW1, SLC23A1, COL8A1, XDH, FBLN7, GREM1, HMMR, KCNG2, DSCC1, RAB39A, SPIRE2, LGALS1, SKA3, MYOC, CENPK, FGG, PLD4, FER1L6, PVALB, GAP43, FGF1, AQP4, SCEL, RASSF7, SPIC, CRHBP, FUT4, LRRC3B, PNPLA2, CENPI, C7, DIAPH3, NDNF, LHCGR, BHMT, PTPRZ1, MTHFD2, PACSIN1, MPZ, GFRA3, LZTS1, ECT2, SCN1A, POU2AF1, SBK1, FADS2, DNAH12, CHAC1, CD9, HPGD, TNFRSF6B, ADGRB1, EGR1, NKX2-3, DLL4, PKP2, CYP2W1, ALDH3A2, AQP5, TMIGD1, NMRK2, EGR3, CCBE1, LEF1, VWA1, PNPLA3, NPR3, KCNA3, DDHD1, POR, PDIA2, PLK1, STAC, SERPINB5, RRM2, STARD13, LPGAT1, DGUOK, GPAT3, SPP1, NDP, PPL, IL20RA, KCNC2, LCT, CA13, NDEL1, HS3ST3B1, ADAMTSL2, PLK2, NUAK2, CNTN2, HSD17B7, DIO2, RFX2, FREM2, NUSAP1, NCOA3, PTPRU, ADD2, ANK1, NTN1, CCL20, SLC6A8, LRGUK, EOMES, ASTN2, NETO2, SOX6, EPHX4, FKBP5, TASL, HECW1, RASAL1, TMEM117, UNC13B, CENPL, TNFRSF13B, TNFRSF13C, HES1, IRF4, CXCL13, CENPF, TSPAN18, HPGDS, FOS, DLGAP2, STC2, PEX11A, EDARADD, LRTM2, PAPPA, CDKN2B, MDK, AKR1D1, DHH, CHRDL2, DBNDD2, SERPINC1, NTSR1, STXBP4, NEK2, RIPPLY3, GPC3, GALNT13, CDC42BPA, IGSF21, SH3GL3, CENPW, MYLK3, LCAT, ACOX2, FNDC4, PHTF2, ZBTB32, PPP2R2C, B3GNT5, AURKA, ANLN, EHD2, INPPL1, KIF2C, ATP8A1, SLC1A6, PPP1R3E, MCL1, NKX3-2, SPEG, SERPINB2, TTC8, SLC47A1, TCF15, TOP2A, CCNB3, GABRP, NALCN, TMEM37, DPP6, KRT14, NFATC1, NUF2, HELT, CCNE2, PRSS12, TACR1, GJB5, SOX10, BUB1, STEAP2, ARSL, GPR171, P2RX2, FANCA, CCR6, PTN, PLEKHN1, SEMA6D, CRTAC1, DMGDH, MEGF11, GFRA2, GPR132
Column: 41598_2025_3439_MOESM1_ESM.xlsx-GO_genes-Gene_Symbol

Paper: PMC12119986
